Paper: PMC11427276 (part 2 of 2)
Gene lists read by software from the paper's tables and supplementary files (Rummagene). Names were converted to human gene symbols, whatever the organism studied; row order is not kept.

Column: Table4.xlsx-Treated_1_Down-Up-Gene_Name
Genes (120): ABHD17A, ABLIM1, ABRAXAS1, ADAM10, AFF3, ALOX15, ALOX5, ANKRD42, ARHGAP33, ARMCX5, ASAP2, ATG4B, BLOC1S5, BRAP, BTBD8, CAPZA2, CAVIN2, CBX7, CCDC80, CD1B, CD37, CEBPE, CHAF1B, CHI3L2, COX6B2, COX8A, CREBBP, CTSO, CYSLTR1, DCAF17, DCLK1, DDAH1, DNLZ, DOK3, DSTYK, EDARADD, EDNRB, EIF4G2, ENHO, ERLIN1, ETV6, FAM53A, FAM78A, FBP1, FECH, FKTN, FMO2, FOXO6, FRRS1, GATA1, GPX4, H3C8, HAAO, HPGD, IFITM1, IL16, IL5RA, INKA2, ISLR, JAM2, KCTD15, KRAS, LGALS12, LSM7, MAD2L1BP, MAN1C1, MAN2A2, MAP6D1, MBOAT2, MYB, NAA30, NDST3, NIPAL1, NOTCH2, NRDC, ODAD1, PDXP, PERP, PFKFB2, PHACTR1, PLEKHD1, PNISR, PSMF1, R3HDM4, RB1, RBM12, RPH3AL, RTL9, S100A14, SBNO2, SGCE, SLC16A10, SLC30A7, SLC46A3, SLC7A11, SMAD3, SMPD3, SPIB, STEAP4, TBXA2R, THAP3, TIA1, TMEM120B, TMEM260, TMIGD3, TRIP10, TTLL4, TUBGCP6, TXNDC5, UIMC1, USP54, VPS37A, WARS2, WDR35, WIZ, WNT11, ZCWPW1, ZNF177, ZNF638, ZNF845

Column: Table4.xlsx-Treated_2_Up-Down-Gene_Name
Genes (87): ABCA10, ADAMTS18, ADAR, ADRB3, ANKMY1, ARMH2, ARPC4, ASB2, ATG7, BCKDK, C1QC, C3AR1, CCN2, CD101, CD164L2, CDC25A, CMTR1, COX7B2, CPLANE1, CTDNEP1, CTTNBP2NL, DGCR2, EIF2AK2, EIF4A1, ETS2, EXOC3L2, FAP, FGD6, GOSR1, GUCY1B1, HASPIN, HFE, IFT27, IL17RB, JCHAIN, KATNBL1, KIF20B, KLF11, KRT19, LGALSL, LRP5, LTB, MPZL3, MS4A14, MTLN, MYH11, MZB1, NME8, NOTCH2, NPHP3, ORC1, P2RY6, PCDH19, PCDHGC3, PDIA4, PF4, PLCB1, PRKG1, PSMA6, PSTPIP2, PTAFR, RABGAP1L, RAPGEF1, RXFP4, SDS, SERPINB8, SHANK3, SLC22A13, SLC22A23, SMIM13, SPEF2, SRSF7, STEAP4, TGFB2, TM4SF19, TMEM235, TMTC2, TNFRSF19, TOP2A, TRIM21, TRMT13, TTLL7, TXNIP, VCPIP1, ZBTB37, ZNF644, ZNF75A

Column: Table4.xlsx-Treated_2_Down-Down-Gene_Name
Genes (1162): AAK1, ABCA13, ABCA6, ABCA7, ABCB10, ABCB8, ABCC3, ABLIM1, ABO, ACAD8, ACADVL, ACCS, ACER2, ACHE, ACOXL, ACTA2, ACTN3, ACVR2B, ADAM11, ADAMTS2, ADAMTS7, ADCY8, ADGRG3, ADM, ADRA2A, ADSS1, AFDN, AGAP1, AGGF1, AGMAT, AGO2, AGPS, AGRN, AHNAK, AHSA1, AKAP14, AKNAD1, ALAD, ALKBH8, ALPL, AMN, AMOTL1, AMPH, AMT, ANK1, ANKHD1, ANKRA2, ANKRD26, ANKRD33B, ANKRD34A, ANKRD61, ANKRD63, ANO8, ANO9, ANP32B, ANXA4, AOX1, AP4E1, AP4S1, APH1B, AQP1, ARAF, AREG, ARF3, ARFGEF3, ARG1, ARHGAP21, ARHGAP32, ARHGEF10L, ARHGEF11, ARHGEF17, ARIH1, ARL16, ARL5C, ARMCX5, ARPC1B, ARRDC2, ARRDC3, ASB1, ASB14, ASCC1, ASIP, ASMT, ASPHD2, ASPM, ASPRV1, ASXL1, ATAD1, ATM, ATP12A, ATP2B4, ATP2C2, ATP6V0E2, ATP8B4, ATP9A, ATRIP, ATRN, ATXN3, AUH, B3GALNT2, B3GALT5, B3GAT1, BACH2, BATF2, BCDIN3D, BCL3, BCL6, BCO2, BHLHE41, BICRA, BID, BLOC1S5, BLTP1, BMX, BPHL, BPI, BRCC3, BRD4, BRI3BP, BRIP1, BST1, BTBD9, C1QTNF12, C2, C4A, C7, CA4, CABYR, CACHD1, CACNA1B, CAMK1, CAMKK1, CAMKK2, CAPN14, CAPN15, CAPN2, CAPN3, CAPN5, CASS4, CATSPERD, CATSPERG, CBLN3, CBX3, CC2D1B, CCDC142, CCDC152, CCDC194, CCDC34, CCDC47, CCDC61, CCDC68, CCDC8, CCDC80, CCL1, CCL8, CCNE2, CCNJL, CCNT1, CCR1, CCT2, CCT3, CD163, CD163L1, CD177, CD1A, CD1E, CD209, CD24, CD274, CD2BP2, CD300A, CD36, CD68, CD74, CD84, CDA, CDC14B, CDC42, CDC42EP1, CDC5L, CDC6, CDCA4, CDH1, CDH2, CDH23, CDKN1A, CDKN2A, CEBPA, CEBPD, CECR2, CELF1, CENPI, CENPK, CEP104, CEP152, CEP164, CFAP53, CFB, CHAD, CHAF1B, CHD2, CHEK2, CHFR, CHRM3, CHST1, CHST10, CIRSR, CKAP2, CLASP1, CLCN1, CLCN2, CLDN15, CLDND1, CLEC10A, CLEC12A, CLEC1A, CLEC1B, CLEC2B, CLEC3B, CLEC5A, CLEC6A, CMKLR1, CMPK2, CMTM3, CMYA5, CNGA1, CNKSR2, CNPPD1, CNPY1, CNTNAP1, COL11A2, COL12A1, COL18A1, COL1A1, COL1A2, COL20A1, COL26A1, COL3A1, COL5A3, COL6A1, COL6A2, COPB1, COPS2, COQ8B, COX6B2, COX7A1, CP, CPNE2, CPT1C, CRACDL, CRACR2B, CREB1, CREG2, CRIP2, CROCC, CRTAC1, CRYBG1, CSPG4, CTSK, CTSO, CUL4B, CXCL10, CXCL13, CXCL8, CXCR2, CYB561A3, CYB5D1, CYB5D2, CYBRD1, CYP3A4, CYS1, DACH1, DAGLB, DAPK2, DCAF16, DCLRE1B, DCN, DEAF1, DEFB4A, DENND11, DHRS12, DHX58, DIAPH1, DIP2C, DIRAS3, DMBT1, DMD, DMTN, DNA2, DNAH14, DNAI7, DNAJC6, DNER, DNHD1, DNM1, DPM2, DPYSL3, DSTYK, DTX3L, DTX4, DUSP23, DUSP5, DZIP1, EEF1A1, EEF1AKMT3, EEF1B2, EEF1D, EFEMP1, EFR3A, EGLN3, EIF2S2, EIF3CL, EIF3F, ELK4, ELMO3, ELN, EML5, ENO3, EPB42, EPHB1, EPHX2, EREG, ERO1B, ESM1, ESPNL, ETFBKMT, EVA1A, EXOC3L4, EXOC4, F2RL1, F5, FAF1, FAM110B, FAM111B, FAM133B, FAM13A, FAM163A, FAM171A1, FAM184A, FAM184B, FAM234B, FAM3B, FAM53A, FANCD2, FANCG, FARP2, FAT1, FAXDC2, FBN1, FBP1, FBXL15, FBXL5, FBXW2, FCAR, FCER1G, FCHSD2, FCN1, FCRL3, FCRL4, FER, FGD3, FGD5, FILIP1, FIZ1, FKRP, FLNC, FLVCR1, FOXD2, FOXO3, FOXRED2, FOXS1, FRY, FSTL4, FUNDC1, G0S2, GABBR1, GABPB1, GALNT1, GALNT14, GANAB, GBE1, GBP4, GBP5, GCNT3, GDNF, GDPD3, GFI1B, GFPT2, GGA1, GGPS1, GHSR, GIMAP4, GIMAP5, GKAP1, GLDC, GLI1, GLOD4, GLOD5, GLP1R, GLT1D1, GLTPD2, GNAL, GNAZ, GNB1L, GNG12, GP5, GPD1, GPER1, GPLD1, GPR107, GPR152, GPR158, GPR161, GPR27, GPR84, GPRASP1, GRIA3, GSDME, GSE1, GSR, GSTM3, GTF2F2, GTPBP3, GTSF1, GYPB, GZMA, GZMK, H2AX, H2BC13, HAAO, HBA1, HBEGF, HBM, HDAC2, HDAC3, HDAC4, HECTD2, HECW1, HELQ, HEMGN, HERC5, HES4, HEXIM1, HHLA2, HIC1, HIP1, HMG20B, HNF4A, HOOK3, HP, HPSE, HSD17B8, HSP90B1, HSPA1A, HSPA6, HSPH1, HTATSF1, HUWE1, ICE1, ID1, IDH3G, IFI27, IFI44, IFI44L, IFI6, IFIH1, IFIT2, IFIT3, IFITM2, IFNAR1, IGLL1, IL10RB, IL12B, IL17D, IL17RA, IL18, IL18RAP, IL1R2, IL2RA, IL33R, IL3RA, IL4I1, IL5RA, IL7, IL9R, IMMP2L, IMPG2, INO80B, INO80D, INPP4B, INTS6L, IPO11, IQANK1, IQGAP3, IQSEC3, IRF7, ISG15, ISG20, IST1, ITGA2B, ITGA4, ITGAX, ITGB4, JAKMIP3, JPT1, KANSL2, KAT2B, KAT8, KCNC3, KCNG3, KCNH8, KCNK13, KDM4B, KDM7A, KHSRP, KIAA0232, KIAA0513, KIAA1671, KIF13B, KIF5C, KIR3DL1, KIR3DS1, KIRREL2, KIRREL3, KLHL17, KLHL42, KLRC1, KLRF2, KLRK1, KMT2A, KMT2B, KMT2C, KPNA6, KREMEN1, KRT23, KRTCAP3, LACTB, LAMB1, LAMB2, LAP3, LCN2, LCN8, LCP2, LENG8, LETM1, LFNG, LMF1, LMO2, LMTK1, LNX1, LOXL3, LPAR3, LRATD1, LRCH3, LRG1, LRP10, LRP11, LRP3, LRP4, LRRC34, LRRC74B, LRRC8B, LRTM3, LSMEM1, LTC4S, LTF, LURAP1L, LXN, LYPD3, MACF1, MAD2L1, MAF, MAGI1, MAN1A2, MAP1B, MAP3K10, MAP4K1, MAPK13, MAPK8IP3, MARCO, MAST1, MAST3, MAT2A, MAVS, MBD4, MBD5, MBNL3, MCF2L, MCM10, MCM3, MEAK7, MEF2B, MEGF9, METTL16, METTL17, MFNG, MFSD2B, MGAM, MGAT3, MINDY2, MISFA, MISP3, MLLT6, MMP24OS, MMP25, MMP9, MMRN2, MN1, MOB3A, MPC1, MPND, MPO, MPP2, MPP7, MPV17L, MRPL28, MRPL49, MS4A2, MTBP, MTHFD2, MTUS1, MUC19, MUC5AC, MVB12B, MX1, MX2, MXRA8, MYEF2, MYH14, MYL6B, MYO18A, MYO18B, MYO1B, MYO9A, MYOF, MYOM1, N4BP1, N4BP2L2, NAA35, NAALADL1, NAP1L1, NAPB, NAV3, NCR3LG1, NDST1, NDST3, NDUFAF1, NDUFB6, NDUFS2, NEBL, NECAB2, NEK8, NFASC, NFAT5, NFKBIZ, NHSL2, NIBAN1, NINL, NIPAL2, NLE1, NLRP3, NMB, NMUR2, NNAT, NOTCH3, NOTCH4, NPAS2, NPDC1, NQO2, NRAP, NRCAM, NSMAF, NSMF, NT5C3A, NTAQ1, NUCB1, NUCB2, NUDT7, NUGGC, NUMB, NUMBL, NUPR1, NYX, OBI1, OCRL, OCSTAMP, ODR4, OGDH, OGFRL1, OGN, OSBPL10, OSBPL5, OSBPL6, OSCAR, P2RX1, P2RX7, PABPC1L, PACSIN1, PADI3, PADI4, PALM3, PAMR1, PAQR7, PAQR8, PARD3, PARP10, PBX2, PCNA, PDE4A, PDE4DIP, PDZD2, PDZD8, PERP, PGA5, PGGHG, PGLYRP1, PGM5, PHB2, PHC3, PHKG1, PHLDB1, PHOSPHO1, PIGA, PIGW, PITPNB, PITPNC1, PITRM1, PIWIL2, PKD1, PKLR, PKMYT1, PKNOX2, PLCG1, PLCG2, PLCXD2, PLEKHA8, PLEKHD1, PLEKHG2, PLEKHG3, PLEKHG7, PLEKHJ1, PLEKHM3, PLXNA1, PLXNB1, PNP, PNPLA1, PNPT1, POFUT3, POLK, POR, PPARA, PPDPF, PPFIA2, PPFIA4, PPHLN1, PPP1R18, PPP1R1B, PPP1R3E, PPP6R3, PRDM4, PRELID3A, PRG3, PRICKLE1, PRKACA, PRKAR1B, PRKRIP1, PROK2, PROX1, PRPF3, PRR36, PRRC2C, PRRG2, PRSS2, PRSS33, PRSS57, PSAP, PSMC3IP, PSME3, PSMG3, PTGFRN, PTK2B, PTPN18, PTPN4, PTPRF, PTPRH, PTPRJ, PTPRS, PTX3, PYGM, PYGO2, QTRT1, R3HDM1, RAB20, RAB22A, RAB3C, RAB3D, RAB6B, RABEP2, RADIL, RALGAPA2, RAMP3, RAPGEF6, RASA3, RASSF6, RBM15, RBM33, RCCD1, REC8, RELB, RFTN2, RGCC, RGL2, RGS1, RGS20, RGS6, RHOA, RIGI, RIN3, RIPK1, RNF138, RNF227, RNF4, RNF43, ROCK2, RPF1, RPH3A, RPL10, RPL17, RPL23A, RPL36, RPL5, RPL8, RPLP0, RPS6KA6, RPSA, RRAD, RSAD2, RSPH10B, RSPO1, RTP4, RUNDC1, RWDD4, RYR1, RYR3, S100A12, S100A8, S100A9, S1PR5, SAE1, SAMD10, SAMD9, SAMHD1, SAMSN1, SAP25, SASH1, SCAI, SCARF1, SCLY, SCN2A, SCN2B, SCN9A, SCRN3, SCRT2, SCT, SEMA3B, SEMA4B, SEMA7A, SENP5, SEPTIN10, SEPTIN5, SEPTIN7, SERBP1, SERPINB4, SERPINB5, SERPINB6, SERPINC1, SERTAD1, SETD2, SETD4, SETD7, SF3B6, SGCA, SH3BGRL2, SH3GL3, SH3TC1, SH3YL1, SHISA8, SHROOM4, SIGLEC1, SIGLEC11, SIGLEC5, SIGLEC8, SIRPA, SIRPB1, SLC12A7, SLC16A10, SLC16A11, SLC16A12, SLC16A4, SLC18B1, SLC20A1, SLC24A3, SLC25A14, SLC25A38, SLC26A8, SLC27A5, SLC28A3, SLC29A4, SLC2A8, SLC35B4, SLC35F6, SLC36A4, SLC38A11, SLC38A4, SLC38A5, SLC39A8, SLC43A3, SLC5A3, SLC5A7, SLC6A12, SLC6A16, SLC6A20, SLC6A5, SLC7A4, SLC8A1, SLC9A6, SLC9A7, SLCO2B1, SLCO4C1, SLCO5A1, SLFN11, SLX4IP, SMARCD1, SMIM17, SMIM20, SMPD2, SMPDL3B, SNAI3, SNAPC4, SNRPE, SNRPN, SNX8, SOCS1, SOD2, SORD, SOX5, SP100, SP3, SPARC, SPATA20, SPATA25, SPATS2L, SPDEF, SPIB, SPON1, SPPL3, SPRY2, SPRY4, SPTA1, SPTB, SQOR, SRGAP3, SSTR1, ST6GALNAC4, STAT1, STAT2, STK24, STK4, STOML1, STOML2, STON2, STRADA, STX1A, STXBP1, SULF1, SUPT5H, SURF6, SV2A, SV2C, SVIL, SVIP, SYCE1L, SYCP2, SYNE1, SYT2, TAC3, TARM1, TARS3, TAS1R3, TBL3, TCF4, TCN1, TCTA, TDRD7, TENM1, TET1, TET3, TFF2, TGM2, TGM3, THEMIS2, THY1, TIAM2, TIE1, TIFA, TIGAR, TIMP1, TLE2, TLR6, TLR8, TM6SF2, TMC4, TMCC1, TMCO1, TMED8, TMEM171, TMEM213, TMEM218, TMEM220, TMEM248, TMEM255A, TMEM256, TMEM268, TMEM39B, TMEM69, TMIGD3, TMPRSS2, TMPRSS6, TNFRSF10D, TNFRSF8, TNFSF4, TNKS, TNRC18, TNS2, TNXB, TP53I3, TP63, TPCN2, TRAFD1, TRAM2, TRANK1, TREM1, TREX1, TREX2, TRIB2, TRIM15, TRIM2, TRIM37, TRIM5, TRIM65, TRIM66, TRIO, TRIP10, TRMT61B, TRMT9B, TRPM6, TSEN2, TSHZ3, TSPAN11, TSPAN18, TSPOAP1, TSR3, TTBK1, TTBK2, TTC28, TTLL5, TUB, TUFT1, TULP2, TUT1, TXNRD2, TYW1, UBA7, UBE2G1, UBE2H, UBE2L6, UBN2, UBOX5, UBR3, UBXN7, UCHL1, UCHL3, UEVLD, UFM1, UGT8, ULBP3, UNC5A, UPP1, USE1, USP13, USP18, USP24, USP34, USP54, UST, UXT, VASN, VAT1L, VBP1, VCAN, VLDLR, VPS16, VPS37C, VSIG10, VSIG10L, VTI1B, VWA8, VWCE, VWF, WARS2, WASL, WBP1, WDFY3, WDR31, WDR5B, WDR97, WSCD1, XKR8, XPC, XRN2, YME1L1, YTHDF2, ZBP1, ZBTB12, ZBTB25, ZBTB42, ZC3H3, ZC3HC1, ZCCHC2, ZDHHC9, ZFPM1, ZFYVE28, ZGPAT, ZHX3, ZKSCAN1, ZMIZ1, ZMYND12, ZMYND15, ZNF217, ZNF282, ZNF316, ZNF414, ZNF436, ZNF470, ZNF503, ZNF512B, ZNF532, ZNF550, ZNF609, ZNF624, ZNF664, ZNF704, ZNF800, ZNF821, ZNF827, ZNF839, ZNF845, ZNF852, ZNF862, ZNFX1, ZNHIT3, ZYX

Column: Table4.xlsx-Treated_2_Down-Up-Gene_Name
Genes (272): ABCB6, ABHD18, ABTB1, ADAMDEC1, ADGRB2, ADGRL1, ADORA3, ADRA1B, AFG1L, AK1, AKAP12, AKT2, ALAS2, ALDH6A1, ALG12, ALOX15, ALOX5, AMZ1, ANKRD66, ARHGAP33, ARHGEF1, ARL4D, ARMC8, ARNT2, ARPC5, ARSB, ASZ1, ATG4B, ATP6V0A4, BAMBI, BCL2A1, BDKRB1, BMPR1B, BSCL2, CACNG4, CAGE1, CAMK2N1, CAPN1, CAPRIN2, CARNS1, CBX7, CCDC149, CCDC170, CCL24, CCNB1IP1, CCR3, CCR8, CD1B, CD300LG, CD47, CD5L, CDHR1, CEBPE, CFAP70, CHD6, CLDN3, COL14A1, COL5A1, COL6A3, CPA3, CPNE3, CPNE5, CPXM2, CRABP1, CTDSPL2, CTNNA3, CTXN1, DAB2, DCAF17, DCLK1, DCLK2, DCUN1D2, DDAH1, DENR, DGKG, DHX36, DPF3, DRC11, E4F1, ECHDC3, EIF4B, ELANE, ELAPOR2, ENHO, EPB41L4A, FAM185A, FBXW8, FCRL6, FNDC1, FOSB, FRRS1, FRZB, GALNT6, GIPC3, GPAA1, GPAT3, GPX4, GRHL2, GZMB, HDGFL2, HEPACAM2, HMBOX1, HPGD, HSPB6, HSPG2, IDO2, IGDCC3, IGFBP1, IGFBP7, IGFN1, IGSF9B, IL6R, IRF1, ISLR, ITGB5, ITPR2, JAM3, KCNC4, KCP, KCTD15, KIF7, KIFC2, KLC2, KLHL13, KLRB1, KLRD1, KPNA7, LAIR1, LANCL3, LGR6, LPIN1, LRP8, LTBP4, LYPD6, LYZ, MAMDC2, MAP6D1, MAPT, MCC, MDK, MEX3C, MIDN, MKLN1, MMP3, MMRN1, MOBP, MOV10, MOV10L1, MRC2, MRPS25, MUC15, MUS81, MYB, MYO1F, MYRF, NAGK, NCAPH, NCR1, NEB, NEUROD4, NID2, NLRC5, NMNAT2, NOTUM, NPL, NRM, OCLN, ODAD4, OSBPL7, OSCP1, P2RY13, P3H4, PAFAH2, PAGR1, PAQR5, PARM1, PBX4, PCBP3, PCDH18, PDCD1LG2, PDE7B, PDZRN3, PFKFB2, PGAM2, PGBD5, PITPNM2, PLA2R1, PLCH1, PLEKHF1, PLS3, PLXNA3, PLXNC1, PNKP, PODNL1, PPP1CA, PRKCG, PROC, PROCR, PROS1, PSMF1, PSRC1, PTPRO, RAB24, RAB39A, RAB3IL1, RAP1GAP, RAP2B, RBCK1, RBM45, RBM6, RC3H2, RD3, RFX4, RIBC1, RSPH1, RUNDC3B, SAFB, SCN4B, SEL1L3, SEMA5B, SERINC2, SERPINB2, SLC14A1, SLC35D1, SLC35F2, SLC45A3, SLC7A11, SLIT1, SMAD3, SMIM5, SMPD3, SOX15, SOX6, SP2, SPATA6L, SPTLC2, SRCIN1, SSX5, ST8SIA1, STAC2, SUCNR1, SULT1C4, SVOPL, SYMPK, SYNM, TCF7L1, TDRD10, TH, TLE6, TMEM100, TMEM186, TMEM255B, TP53I13, TPM2, TRMT44, TSKU, TSLIG3C, TSPAN4, TUBGCP4, TUBGCP6, UCP3, UNC93A, USP49, VCAM1, WFIKKN1, WNT2B, WNT4, ZAP70, ZNF318, ZNF423, ZNF606, ZNF768

Column: Table5.xlsx-Healthy_vs_Treated_2_Day_0-Unnamed_7
Genes (5): ALOX15, CFB, LCN8, PPP2R3A, TTN

Column: Table5.xlsx-Treated_1_vs_Treated_2_Day_0-Unnamed_7
Genes (10): AGO2, ALOX15, C1R, CFB, HUWE1, LCN8, MYOM1, PDGFRB, PPP2R3A, SMIM20

Column: Table5.xlsx-Treated_1_v_Treated_2_Day_63-Unnamed_7
Genes (14): BAIAP2L2, HAL, ITIH4, KCNS1, MMRN2, NECTIN4, NUMB, P3H2, PERM1, PRICKLE1, RGS11, RIMBP3B, UNC5A, WFIKKN1
